Gene lists read by software from the paper's tables and supplementary files (Rummagene). Names were converted to human gene symbols, whatever the organism studied; row order is not kept.

Genes (24): NLRC5 MAP2K5 SS18L1 FZR1 ZNF366 CYGB GRM4 SGCZ GRB14 AJUBA CHMP6 SRGAP1 FBXW11 CHID1 ADCY8 CACNA1B MAP4K4 EDNRA MYO9B PKNOX1 CD164 SFT2D3 GUCY1A1 UBE2V1
Column: v1.xml-Table_2-Gene_symbol

Genes (45): C14orf39 ATOH8 DENND1A CFAP144 FOXP1 PRDM16 EML2 TFAP4 RASGRF1 ZNF578 GDNF COX10 CHRNA4 IFT140 IQSEC1 B3GNT8 FAM13C GCOM1 GNAL PLXNA4 HIP1R MAL TAF4B MCTP2 TDRD9 LSM10 GREM1 PKIB RUNDC3B PTPRN2 MCC CBR1 LTO1 COL6A2 SAMHD1 HPN CDK10 MUC6 ACSF3 WDR25 KDM4B CHMP6 VCL FAM20A C9orf153
Column: v1.xml-Table_3-Genesymbol

Paper: PMC12766922
